Gene lists read by software from the paper's tables and supplementary files (Rummagene). Names were converted to human gene symbols, whatever the organism studied; row order is not kept.

Genes (16): F10, AKAP6, RAB29, MYOZ1, MAPT, ARNT2, CEP68, BDH2, SLC27A6, SLC25A26, GNB4, STH, UBE2L3, CTXND1, SPATS2L, PERM1
Column: mmc1.pdf-29-eGene

Genes (17): UBE2L3, KDM1B, RAB29, PERM1, GNB4, SLC25A26, MAPT, CTXND1, MYOZ1, BDH2, F10, ARNT2, SPATS2L, CEP68, STH, AKAP6, SLC27A6
Column: mmc1.pdf-31-eGene

Genes (459): DNM1L, MAIP1, PCCB, PSD3, MTCH1, LRRC10, TPMT, HTATIP2, DEMA1, MEX3C, TNFRSF19, PSMA6, STK38, EIF5A, MYBPH, KCNN2, HIP1R, DGKB, PRMT9, ATP6V1E1, KCTD18, EFNA1, HNRNPA0, YWHAE, BDH2, CDK2AP1, TAB2, SAT2, CS, CD276, BCL2L13, SNRNP27, UBE2I, SCMH1, KCNH2, SCN10A, MRPL47, MRPS34, EXOG, KLHL3, FBP1, VPS37B, HADHA, KDM3A, RAB1A, ABHD17C, C1QTNF9, ZEB2, SYNM, SLC2A4, ADAM15, ATP5F1B, ADORA1, ADAR, NDUFB10, MTHFS, HSPA9, TIA1, CAMK2G, FLNC, SLC35F1, TYW5, CHD8, DNAI7, TMEM65, CLEC10A, SHC1, NRBF2, FBXW4, TMEM44, CAV2, IGF1R, SERTAD2, PCYOX1, CYTH1, DCST2, NCBP2, ORMDL3, FRS2, PPP3CB, KANSL1, DEFB136, SGO2, CMTM5, RPL32, REEP3, MRPL35, NDST2, SLC27A6, VDAC2, SSPN, WDR1, PIK3CA, CDK6, KIFAP3, FDPS, ATP6V1F, HCN4, CALU, PPP1R2, CIPC, CPEB4, CKS1B, RPS12, C18orf32, SLC22A15, SMAD7, NACA, MYO18B, ATP5MK, SLK, SYNE2, MED21, GOPC, HERC1, REEP1, SENP3, MTHFD1, NEURL1, MYZAP, CPNE5, SERINC1, CEP68, ZBTB4, PXT1, ITPR2, VCL, PCYT1A, ASGR1, ELP5, NDUFB5, TNFSF12, EPHA3, CHD3, EFNA5, NPTN, SLC25A26, TRIM54, LDB1, GSTO1, KPNB1, TBX5, TMED2, MICAL3, LAMB1, CNOT2, NTMT2, SHE, CREBRF, LYSMD4, SGPP1, MYOZ1, PRDM10, CDC27, TSC2, LATS2, FAM149B1, CFAP70, DLD, RBM24, RAF1, GMCL1, CAMK2D, SCN5A, DENND5B, SYNCRIP, CSRP3, PROZ, STH, FGF9, CASZ1, CCDC141, TPM3, ANXA7, PPIL4, GFPT1, CASQ2, MYOCD, BTG2, RAB5B, SLC7A8, SRSF3, FDFT1, RPS27L, PJVK, ZNF518B, RAB29, AKAP6, LHX3, IL6R, FKBP7, NUCKS1, CHCHD1, HABP4, IST1, PAPLN, NDUFB9, HAX1, CHN1, GTF2I, SAA4, GPS2, OSBPL9, MYH7, PRMT3, CBLL1, PPIL1, ATXN1, FAM43A, ACTL6A, F10, TMEM88, BEND5, GABARAP, GYPC, POLR1A, TMEM45B, RNF103, ZPBP2, ADRM1, CPSF6, ABCF2, IMMT, KCNJ5, RNF11, USP34, NAV2, SAMD9, ZHX1, BCAP29, GTF2IRD2, ETF1, TRAPPC1, CRHR1, CREB5, ARHGAP10, UBE2D3, MAPT, CAND2, PKP2, SORL1, ZNF639, USP3, ACADVL, PRKAB2, EGR1, CCT2, USP54, MYH6, CTXND1, MTUS1, PRKRA, ABHD10, XPO1, GMPR, KDM1B, XXYLT1, MANBA, SLC22A17, NEIL2, JMJD1C, PRRX1, MYD88, TRIM8, PTGES3, HAND2, ATAD2, RMND5A, MTSS1, ACAA1, PTCD3, MSS51, ERBB4, ACP6, NFKB2, FMOD, SNX6, WDR53, FAM13B, AFTPH, GCOM1, GJA1, PLEKHA3, LRP1, RPS2, PHLDA1, LYZ, SOX5, AKIRIN2, DHRS4L2, ZSWIM8, TNFSF13, CDKN1A, SYNPO2L, EIF4A1, SH3PXD2A, KIF13A, HOMEZ, SPATS2L, MAPK13, CEMIP, STAT2, ZFHX3, TP53, THRB, GSDMB, NKX2-5, PHLDB2, SLIT3, CUEDC2, NR1D2, KCNN3, YTHDC2, PDGFA, FGF5, FBXO45, ETFRF1, LSG1, VPS54, RBM20, PABPN1, MSL2, WNT8A, HBP1, ANK2, USP36, DHX38, TUBA8, FRMD4B, FAF1, PRIM1, KIF1B, BZW1, AOPEP, RAB3IP, WIPF1, RPL3L, ZNF292, XPO7, ZBTB1, HAGH, MFN1, KCTD20, MKRN2, PPFIA4, GNB4, CAV1, PBXIP1, RARS2, E2F8, FXR2, STAT6, MICU2, SLC6A5, PRDM8, NFKBIA, OGA, GBF1, ZNF169, IKZF3, ACTR1A, RPL15, PLN, ASAH1, KIF3C, RAB10, IQSEC1, GPR22, TMEM176A, CIAO2A, COMTD1, CYB5D1, ZBTB25, UBAP2L, IRF2BPL, DEK, UBE2Q1, GJA5, PGPEP1L, ETS1, ATP6V0E1, PERM1, ASXL2, RPS21, LRMDA, FAM53C, DBX1, SEC24C, RAB44, HSPA2, NSG2, LRIG1, PCM1, TMEM102, DPF3, PITX2, DTNB, ARNT2, PCBP1, PI16, QSOX2, ANXA4, ZNF513, ETV1, ACTR2, ARHGAP5, ELK4, GATA4, FAH, SNX1, CHMP3, SHBG, HSPG2, PTK2, NOLC1, FBXO32, PTP4A3, PPP2R3C, POFUT4, CHRNB2, WDR89, KCND3, CD8B, HADHB, CTDNEP1, ESR2, RASSF8, MRPS16, RAD23B, ZDHHC13, KCNIP2, CNPY2, TTN, CFL2, FAM167A, SRP54, CLDN7, PSMD3, CLIC6, MYOT, CUL4A, CCT4, EPS15, ATF2, DAPK2, UACA, TES, ZNF664, RPLP1, REPIN1, KDM3B, NR3C1, CCDC92, UBE2L3, SLC41A1, ELOVL6, PITX3, KCNJ1, RBMS2
Column: mmc3.xlsx-Table_S4-Table_S4_Prioritized_AF_genes_across_studies_related_to_Table_1

Genes (119): KDM1B, PCDHAC2, SLC41A1, SLC27A6, FBN2, SCN10A, THAP9, SPTSSA, ZFAND6, REEP1, RAB29, ARNT2, F10, XXYLT1, CAV2, TNFRSF13C, FKBP7, FAM43A, CMTM5, DEMA1, GMCL1, HAGHL, DNAAF5, SMIM8, TFDP1, CIAO3, POFUT4, BICRA, AKAP6, CCDC78, VPS37B, AGRN, GSDMB, FAM13B, TPMT, DEK, WDR90, ARL17A, ASZ1, PKP2, CASQ2, UBE2D3, CTPS1, BLOC1S1, LRRC37A2, HSPB7, SHISA8, PCM1, THRB, CCDC116, PCCB, ITGB1, NRBF2, ISOC1, PGAP3, MKRN2, CEP68, AGAP5, MYH11, SCMH1, NSF, ASAH1, STH, KLF12, RPL3L, AOPEP, ACVR2A, PNMT, POLR3H, RAB3IP, GNB4, CAMK2D, PERM1, PRRX1, CYP2D6, PPP1R1B, SPATS2L, ORMDL3, SLC9B2, SNRNP27, BDH2, PFDN1, CCDC7, MTHFD1, CFAP206, REEP2, SYNE2, SPON1, SLC2A9, RNF144B, GSDMA, TSSK1B, POLR1A, NUCKS1, MYOZ1, CHRNB1, IGF1R, EYA4, NACA, SLC35A1, PLN, TUBA8, KANSL1, CLCNKA, MAPT, CTXND1, ZDHHC20, SSPN, DPF3, ERBB2, PROZ, PM20D1, SLC25A26, C6orf163, DCAF4, KCNJ5, SYNPO2L, FAH, CAV1
Column: mmc4.xlsx-Table_S5-Unnamed_3

Paper: PMC11388022
